Source: Rummagene, which extracts columns of genes from supplementary tables. Genes are given as human symbols even where the study used another organism, and not in the table's order.

Genes (6): NT5E, CD34, CD44, PECAM1, THY1, PTPRC
Column: JOMFP-29-260.nxml-Table_1-Target; JOMFP-29-260.nxml-Table_5-Identifying_markers

Paper: PMC12283043
